Paper: PMC10236483
Gene lists read by software from the paper's tables and supplementary files (Rummagene). Names were converted to human gene symbols, whatever the organism studied; row order is not kept.

Column: IJB-9-3-694.nxml--Upregulated_DEGs
Caption: printing-S group and 2D culture include ITGAM, IL1B, FCGR2A, and CYBB, as shown in **Table 4**  Hub genes of differentially expressed genes in the 3D-printed multicellular model compared with the 3D-printed SW480 modelHub geneDDX58OASLSTAT1IFIT3IFIT1OAS1RSAD2MX1MX2ISG15
Genes (10): IL1B SPI1 CYBB FCGR2B CD4 FCGR3A ITGB2 FCGR2A ITGAM CCL2

Column: IJB-9-3-694.nxml--Unnamed_2
Genes (10): MX2 IFIT3 STAT1 RIGI IFIT1 MX1 OASL RSAD2 ISG15 OAS1
